Source: Rummagene, which extracts columns of genes from supplementary tables. Genes are given as human symbols even where the study used another organism, and not in the table's order.

Genes (164): SPP1, CRIPTO, HSP90B1, PRKCSH, FSTL3, ORM1, MMP14, LRPAP1, SLIT3, NRG1, CCL5, TNFRSF11B, CTSB, CST3, KISS1, MIA3, ADAM10, CALR, PLAT, ICAM1, NTN1, FSTL1, HGF, LIF, VEGFD, IL19, GPI, VCAN, SFRP2, BCAR1, MIF, SAA1, GDF15, PON2, CSH1, VWA1, FGF2, CXCL8, SPINT1, BST1, MMP7, CXCL5, PFN1, ECM1, BMP1, TNC, CSF3, TIMP1, IGFBP5, SEMA6A, SERPINE2, UTS2, TIMP2, ANGPT1, PRSS23, CHRDL1, GREM1, WNT5A, SEMA3A, CCN2, MDK, CDH1, LTBP1, FAS, IGFBP7, CCN1, EPS15, CD55, TGFB2, CXCL14, PSAP, NUCB1, LGALS3BP, STC2, CSF1, ANG, BGN, FBLN2, PDGFD, CALU, CSF2, EREG, MFAP2, NID1, TNFSF9, NUCB2, SERPINC1, NAP1L4, IGFBP2, APOD, CXCL1, HMGB1, PDGFRA, GAL, IGFBP3, PTN, MATN3, TNFRSF1A, DCN, THBS2, PI3, IL11, INHBA, MFGE8, MMP3, PSMB6, PAPPA, SDC1, PGF, BOLA2, GNAS, SFRP1, B2M, CCL2, CANX, PDGFRB, HLA-A, MMP9, IL17RA, ANXA2, L1CAM, AGRN, MMP1, AREG, CD14, FN1, PLAUR, RCN1, AIMP1, DNAJC3, TCN2, PSMD1, FAM20A, P4HB, ALB, CCK, ADAM17, SOST, APOE, PLAU, TFPI, SERPING1, TIMP3, IL6, BMP4, ADAM9, THBS1, ADM, A2M, CTHRC1, PLTP, NID2, SCG2, PCSK9, NAMPT, CXCL2, NTN4, HLA-C, MMP2, FBN1, PDIA6, SEMA5A, SPON2, RARRES2
Column: 41467_2023_37270_MOESM7_ESM.xlsx-Supplementary_Data_4-Supplementary_Data_4_Data_from_Figure_2C
Caption: the temporal profiles of enriched signalling pathway proteins and ligands (Fig. 2c, Supplementary Data **4**)  Supplementary Data 4

Genes (553): MXRA7, ALDOA, BCAM, PCF11, SFRP2, B2M, FN1, SDF4, RCOR1, C1R, CDH1, DPP7, TNFRSF12A, PRCP, SDF2L1, RTF1, DNAJB11, LAMA4, VCAN, DDX17, RMDN1, KRR1, PAMR1, STC2, FHL1, CD14, ERLIN2, TGFB2, SDHB, HMCN1, PRTG, ADAMTS7, STOML2, CDKN2A, NUDT1, DKK3, NIPSNAP3A, IL11, CLU, LAMB1, GAA, RCN2, HDGF, ADAMTS2, CPXM2, BOLA3, COL1A2, IAH1, NRDC, ECM1, MFAP2, NUDT9, THSD4, LIF, RNASET2, MLEC, NAMPT, COL1A1, NPC2, CD109, ADPRS, NRG1, TMEM119, PTK7, C1QTNF6, TPST1, COL5A2, GRN, FDPS, LDLR, FBN1, NTM, GREM1, NUCB1, ICAM1, ADAMTS5, CDCP1, IFI30, LTBP1, NIT1, MESD, IL19, SLTM, CPQ, RPLP2, CTSC, MIA3, MMP11, ANXA2, CDC23, FXN, MASP1, TSPAN3, HEXA, STC1, TUFM, PCYOX1, UBAP2, HGF, TNC, DCN, LAMA2, NBL1, TIMP2, RARRES2, OS9, CSF1, NENF, LAMB2, PXDN, SULF1, COL8A1, LTBR, LUM, MAMDC2, MATN3, CHRDL1, ERO1A, CD99, CXCL1, ANGPT1, SRP14, CSF3, TSKU, GDF15, ALDH1B1, COL3A1, DNAJC10, PPT1, FAM20A, MAN2B2, PFN1, FH, SEMA6A, B4GALT1, ARCN1, EGFLAM, CCK, PDIA6, COL4A1, CLSTN3, HSP90B1, SRPX2, ATRN, RBM12, NID1, ISLR, THBS2, AREG, HMGB1, ANTXR1, PRNP, P4HB, HADHB, RPS27L, PDIA5, ALB, RMDN3, BOLA2, DNAJB9, FKBP14, SFRP1, SNTB1, ARMC10, PCOLCE, LMAN2, OLFML2A, COL14A1, RBM33, FSTL5, ADAM9, CCL2, UMPS, STARD7, SERPINC1, CNPY2, DHX30, SLC39A10, A2M, CD276, INTS3, OLFML1, FNDC1, CARM1, DNASE2, MRPS22, FKBP2, COL18A1, CXCL8, SERPINB4, SPP1, C1QBP, COL5A3, PRSS23, SYAP1, MMP3, FAT1, COL26A1, UTS2, CTHRC1, PDIA4, CUEDC2, HLA-C, B4GALT4, USP14, NQO2, AKR1C1, LAMA5, RPL3, PON2, TFAM, CTBS, DNAJC3, QPRT, MMP14, AGRN, CCDC80, GANAB, MANF, C1RL, SERPINF1, IGFBP5, PGF, LTBP2, IDI1, TSC22D4, B3GNT7, GGA2, RPN2, PLAU, QPCT, P4HA1, MANBA, DDRGK1, AK4, SSC5D, ITGA4, CCN2, IGFBP2, NUP85, BPNT2, APOC1, SVEP1, SIAE, CCL5, MAP1S, TWSG1, RBM28, LRPAP1, SMARCA2, MMP9, BPHL, MRPS28, KISS1, ERP29, CPXM1, MFAP1, ITGB3, PDGFRA, CANX, PCCB, P3H1, APOOL, OLFML2B, EMILIN1, PLOD3, TMED2, NUCB2, PI15, NRCAM, COL6A2, THBS1, MMP1, ABHD10, INHBA, TNFRSF11B, FKBP11, PLOD2, GNS, ATP6AP2, COL6A1, CTSD, PCSK9, MEIS1, ADAMTS4, TNFSF9, ADGRE5, POGLUT2, GLB1, ARMC5, FSTL1, ADAM10, MXRA5, PIK3IP1, VEGFD, CPA4, NDUFA10, C1S, CCN1, HAPLN1, MRPL2, CS, OLFML3, PSMB6, PLAT, CST3, OXCT1, CD320, WFDC1, FBLN2, COL11A1, GALNT1, GPC6, TACO1, APOD, SDC1, KDM1A, LONP1, MAN2B1, IDH3B, SERPINE2, POFUT4, WNT5A, THY1, SFN, KDM3B, EREG, BCAR1, FAS, FAHD2A, THOC3, NUP214, SPON2, B3GLCT, PSAP, HLA-A, MRPL21, CTSK, GAK, TXNRD2, SIL1, PDGFRB, BTD, PRXL2A, SERPINH1, PI3, GRSF1, DPP4, PGAM5, ACP3, GOT2, CTSB, MIF, GPD2, HDGFL3, ANPEP, PDGFD, SPARC, SOST, POSTN, CSF2, HTATIP2, EPS15, MMP2, PLAUR, CILP, GCSH, SLC39A14, NTN4, NDUFV1, SOD3, CNPY4, BST1, NPM3, PHB1, CNPY3, BMP1, IDE, PSMD1, MTHFD2, MAZ, TGFBI, POFUT2, HSDL2, DAG1, GAL, PWP1, PCSK5, SULF2, HYOU1, GLA, LSR, HSPA5, MATR3, ANG, CCDC134, ADAMTS12, SCG2, UBXN4, ADAM17, CPE, ERLEC1, TAPBP, SEMA3A, DDOST, COL16A1, FXR1, CHEK2, MBNL1, EMILIN2, ALPL, ORM1, EHMT2, FKBP10, CXCL14, COL12A1, BSG, SERPINB3, TRIP11, TXNDC12, COL6A3, POGLUT3, MFAP4, CHID1, NFS1, CALU, UGGT1, CST1, TAGLN2, DRAXIN, BGN, LIPA, COL7A1, ADM, CFDP1, FBN2, PYCR1, ARFIP2, LOXL2, VWA1, MT1G, IGFBP7, LAMC1, LAMA1, FSTL3, SREK1, CD55, NAP1L4, TRIM28, MMP7, ZNF207, PTN, MOXD1, IL17RA, IGFBP3, ISG15, CXCL2, BIRC6, SUCLG1, ERP44, ECHDC1, FGF2, TCN2, COLGALT1, COL5A1, AHCYL2, PLTP, APOE, GGH, COL4A2, MFGE8, GM2A, CRIPTO, L1CAM, IL6, AIMP1, GALC, ATP5PB, TIMP3, PRDX4, C1orf198, PPIB, SLIT3, VPS37B, CALR, GALNT10, PDIA3, TIMP1, FKBP9, RCN1, CHI3L1, SEMA5A, P3H3, LOXL1, GPN1, COL2A1, PLBD2, TFPI, TXNDC5, MDK, B3GNT9, MPI, SAA1, PDHA1, FLT1, PRKCSH, TNFRSF1A, CSH1, PAPPA, LGALS3BP, MINPP1, HAPLN3, LGALS3, NTN1, SERPING1, ADAMTS13, NID2, LRRC17, IPO9, NME1, BMP4, SPINT1, CXCL5, AEBP1, PLOD1, SELENOF, LPCAT1, AGPS, ADISSP, APOH, DDR1, CRTAP, GLUD1, C14orf93, GPI, LOXL4, LIPG, HEXB, EHBP1, BOD1, GNAS, MTX2, SAP30, HMGCL, EOGT, MMP16, NECTIN3, GLG1, DDR2, SELENOM, GLS, RBM12B, RNPEP
Column: 41467_2023_37270_MOESM4_ESM.xlsx-Supplementary_Data_1-Supplementary_Data_1_Secreted_proteins
Caption: analysis within the Reactome database of the 555 proteins identified as secreted (Supplementary Data **1**)  Supplementary Data 1

Genes (14): PDGFC, SPP1, DKK1, ADM, PGF, FGF2, MDK, FBN1, TGFB1, HGF, WNT5A, BMP4, INHBA, VEGFC
Column: 41467_2023_37270_MOESM13_ESM.xlsx-Supplementary_Data_10-Supplementary_Data_10_Data_from_Approach_2_in_Supplementary_Figure_5C_Empirical_p-value_was_evaluated_by_multiple_permutations
Caption: to the average expression level across all time points (Supplementary Fig. 5C, Supplementary Data **10**)  Supplementary Data 10

Genes (19): ITGB1, BMPR1A, RAMP2, FZD7, ACVR2B, LRP1, SDC1, FGFR1, FLT1, MET, ROR1, ENG, ITGAV, LRP6, CD44, SDC4, KDR, FZD5, NRP2
Column: 41467_2023_37270_MOESM13_ESM.xlsx-Supplementary_Data_10-Unnamed_1
Caption: to the average expression level across all time points (Supplementary Fig. 5C, Supplementary Data **10**)  Supplementary Data 10

Genes (53): FBLN1, GAS6, PCOLCE, TNFAIP6, LAMB2, THBS4, FRAS1, EFEMP1, EMILIN2, MATN3, MXRA5, THSD4, NID1, OGN, EFEMP2, VWA1, HAPLN3, HAPLN1, LRG1, SLIT3, VCAN, COL18A1, ECM1, MFAP1, LAMA5, COL4A1, IGFBP6, LTBP4, TGFBI, IGFBP2, COL26A1, VTN, PRELP, IGFBP4, LAMC1, MFAP4, CRELD2, COL6A3, IGFBP3, SPON2, LAMA1, SPP1, FBLN5, COL4A2, MFGE8, COMP, HSPG2, CRIM1, LAMA4, COL7A1, SVEP1, FMOD, SPARC
Column: 41467_2023_37270_MOESM6_ESM.xlsx-Supplementary_Data_3-Supplementary_Data_3_Data_from_Figure_2B
Caption: ECM components exhibiting distinct dynamics (Fig. 2b). These dynamic changes started already at days **3**  Supplementary Data 3

Genes (147): COL18A1, NID2, QPCT, FSTL1, PPT1, LAMC1, PRCP, AGPS, SEMA6A, STC2, PRXL2A, TUFM, HEXA, CRTAP, MMP9, PCSK9, PI3, CCK, MATR3, TAPBP, IL11, CXCL8, FN1, PRSS23, PHB1, CSF2, PLTP, DNAJC3, IGFBP2, COL6A3, GLS, HLA-C, WFDC1, TNC, LAMA5, IDH3B, P3H1, NRCAM, PDIA6, SDF4, APOE, COL2A1, UBAP2, LAMB2, POSTN, ECHDC1, ICAM1, LPCAT1, USP14, MXRA5, RPL3, NPC2, INHBA, CPXM2, ISG15, FBN2, IPO9, SEMA3A, CTSB, PRTG, LTBP2, MRPL2, LAMA4, AGRN, TGFB2, EMILIN1, TSPAN3, PLOD1, MMP3, PDHA1, IDE, DCN, HYOU1, RCOR1, COL12A1, B4GALT1, ANTXR1, RBM12, CST3, LIPA, FSTL5, ARCN1, DDX17, ERO1A, CANX, SFRP1, AIMP1, CXCL5, COLGALT1, SOD3, HSPA5, PRDX4, CD55, GAA, CDH1, FBN1, COL4A2, COL5A2, CSF3, NAMPT, SPINT1, PSMD1, GPI, FAT1, LTBP1, HSP90B1, EMILIN2, ADAM10, IL17RA, RBM28, GCSH, TSC22D4, SERPINH1, RTF1, RNPEP, PXDN, ACP3, HMCN1, IGFBP3, ADAMTS2, PTK7, PLAU, LMAN2, IGFBP5, HGF, VEGFD, TRIM28, P4HA1, EGFLAM, LRPAP1, FKBP11, CTSD, IL6, BMP4, TGFBI, LIPG, EPS15, PDIA4, PLAT, QPRT, THBS2, DRAXIN, LOXL2, BMP1, HEXB, PON2, DNASE2
Column: 41467_2023_37270_MOESM15_ESM.xlsx-Fig_1e-Figure_1e_Z-score_of_155_up-regulated_proteins_D7_vs_D5; 41467_2023_37270_MOESM15_ESM.xlsx-Fig_1e-Unnamed_8

Genes (8): VIM, LEFTY2, CER1, ANPEP, POU5F1, EOMES, DPPA4, NANOG
Column: 41467_2023_37270_MOESM15_ESM.xlsx-Fig_3c-Figure_3c_right_Z-scored_gene_expression_of_markers_across_Clusters

Genes (16): CXCL6, PLAT, IGFBP4, PLAU, TNFRSF11B, CCL2, CXCL8, EREG, IL6, CXCL1, MMP1, AXL, FAS, MMP3, IL1B, HGF
Column: 41467_2023_37270_MOESM15_ESM.xlsx-Fig_4e-Figure_4e_Z-scored_gene_expression_of_SASP_genes_that_are_SR2_markers

Genes (29): NID2, ITGAV, FBLN1, ITGA6, COL4A6, LAMC1, COL4A5, LAMA5, MET, NID1, MMP3, PLAU, HSPG2, FN1, FBN2, HGF, COL4A2, LAMA1, FBN1, PLAUR, FBLN2, MMP1, DAG1, ITGB1, ITGA4, COL18A1, SPP1, ITGB5, LAMB1
Column: 41467_2023_37270_MOESM15_ESM.xlsx-Fig_S6c-Figure_S6c_Z-scored_gene_expression_of_markers_across_Days

Paper: PMC10192362
